Paper: PMC9536645 (part 10 of 15)
Gene lists read by software from the paper's tables and supplementary files (Rummagene). Names were converted to human gene symbols, whatever the organism studied; row order is not kept.

Column: ppat.1010867.s011.xlsx-S1_File_sheet_O-HUGO_ID
Genes (2035): AAR2, AARS1, ABCA1, ABCA7, ABCB10, ABCB9, ABCC3, ABCC4, ABCC9, ABCD4, ABCF3, ABHD4, ABITRAM, ABLIM3, ACADS, ACBD5, ACKR3, ACOD1, ACP2, ACTB, ACTL6A, ACTN1, ADAM10, ADAM15, ADAM17, ADAM8, ADAMTS14, ADAMTS15, ADAMTS2, ADAMTS4, ADAMTS9, ADAMTSL4, ADAP1, ADAR, ADARB1, ADCY7, ADD3, ADGRE1, ADGRG5, ADK, ADM, ADRA1A, AEN, AFAP1L1, AFF3, AFG3L2, AGAP1, AGAP3, AGER, AGO1, AGPAT2, AGPAT4, AGRN, AHR, AIF1, AK3, AKAP7, AKAP8, AKT2, AKT3, AKTIP, ALAS2, ALDH3A2, ALDH6A1, ALDH9A1, AMDHD2, AMN1, AMOTL1, AMPH, ANAPC11, ANKLE2, ANKRD33B, ANKRD40, ANKRD50, ANO1, ANO6, ANPEP, ANXA4, ANXA6, AOAH, AOPEP, AP1G2, AP2S1, AP5S1, APBB1IP, APBB3, APLN, APOBEC1, APOD, APOE, APOL6, APRT, AQP5, AR, ARAP2, ARFGAP1, ARFGEF2, ARFGEF3, ARG1, ARHGAP20, ARHGAP21, ARHGAP28, ARHGAP29, ARHGAP30, ARHGAP32, ARHGAP4, ARHGAP45, ARHGAP5, ARHGEF10, ARHGEF12, ARHGEF15, ARHGEF25, ARHGEF3, ARHGEF38, ARID3A, ARID5A, ARIH2, ARL2BP, ARL5A, ARL5B, ARL6IP5, ARPC4, ARPP19, ARRB1, ARRB2, ARRDC1, ARRDC2, ARRDC3, ARSA, ASAH1, ASAP1, ASCC3, ASPM, ATF3, ATF5, ATF6B, ATG101, ATG2A, ATG4D, ATG9A, ATP10A, ATP10D, ATP13A1, ATP13A2, ATP1A1, ATP1A3, ATP1B1, ATP2A2, ATP6V0A1, ATP6V0B, ATP6V0C, ATP8B1, ATP8B4, ATXN10, AUP1, AURKB, AVPI1, AXL, B2M, B3GALT2, B3GNT8, B4GALNT1, B4GALNT4, B4GALT1, B4GALT4, B4GALT5, BACE2, BAK1, BATF2, BAZ1A, BBS9, BCAM, BCL2, BCL2L2, BHLHE40, BICC1, BICD1, BICRAL, BIRC5, BMI1, BMP3, BMP6, BMPER, BMPR1A, BNC2, BNIP2, BNIP3L, BPGM, BPIFB1, BRAT1, BRCA1, BST1, BST2, BTBD19, BTBD3, BTBD7, BTRC, C12orf57, C1QA, C1QB, C1QC, C1QTNF5, C1QTNF7, C3, C3AR1, C5AR1, CABIN1, CALHM6, CALM3, CALR, CAMK2N1, CAPG, CARMIL2, CARNMT1, CASP7, CASP8, CAT, CAV1, CAV2, CAVIN2, CBFA2T3, CBX4, CCDC120, CCDC15, CCDC17, CCDC187, CCDC22, CCDC25, CCDC50, CCDC77, CCDC85A, CCDC88C, CCDC9, CCL2, CCL22, CCL7, CCN2, CCND2, CCNE1, CCNF, CCNG1, CCNI, CCNY, CCR5, CCSER2, CD151, CD180, CD2, CD200, CD274, CD276, CD28, CD38, CD3D, CD3E, CD40, CD44, CD52, CD6, CD72, CD74, CD84, CD8A, CD93, CDC42BPA, CDC42BPG, CDC45, CDC50A, CDCA2, CDCA3, CDH1, CDHR4, CDIPT, CDK14, CDK19, CDKL5, CDKN1B, CDKN1C, CDO1, CDT1, CEBPG, CELSR1, CELSR2, CENPB, CENPE, CEP112, CEP135, CEP170B, CEP295NL, CEP350, CEP55, CERS6, CETN2, CFAP45, CFAP46, CFAP77, CFL1, CFLAR, CGN, CGNL1, CH25H, CHAF1A, CHAF1B, CHD7, CHL1, CHMP3, CHMP4B, CHN1, CHN2, CHP1, CHRNB1, CHST2, CHSY3, CHTF18, CIITA, CILK1, CITED2, CKAP4, CLASRP, CLCA1, CLCN5, CLCN7, CLDN3, CLDN7, CLEC12A, CLEC1A, CLEC5A, CLEC9A, CLIC1, CLINT1, CLIP3, CLIP4, CLMP, CLOCK, CLPTM1, CLSPN, CLU, CLYBL, CMTM7, CMTR1, CNKSR1, CNN1, CNN2, CNOT12, CNOT3, CNOT6L, CNTRL, COA5, COASY, COL14A1, COL16A1, COL1A1, COL1A2, COL3A1, COL4A1, COL4A2, COL4A3, COL5A1, COL5A2, COL6A1, COL6A3, COPZ2, COQ2, CORO1A, CORO1B, CORO2A, CORO2B, COTL1, COX7A2L, COXFA4L2, CP, CPD, CPED1, CPLX2, CPM, CPNE3, CPNE8, CPSF6, CPXM1, CR1L, CRACD, CREB3, CREB3L1, CREBL2, CREBRF, CRIP2, CRISPLD2, CRYAB, CRYBG1, CSDE1, CSF1, CSF1R, CSNK1G2, CSRNP1, CSTB, CTDSP1, CTDSP2, CTDSPL, CTNNB1, CTNS, CTPS1, CTSA, CTSB, CTSC, CTSH, CTSK, CTSS, CTSZ, CUL9, CUTA, CX3CR1, CXCL10, CXCL13, CXCL16, CXCL9, CXCR3, CYB561D1, CYB5A, CYB5R3, CYBA, CYBB, CYBRD1, CYC1, CYFIP2, CYGB, CYP51A1, CYREN, CYRIB, CYTH3, CYTH4, CYYR1, DACH1, DAG1, DAPK3, DAXX, DBN1, DBNL, DCAF15, DCPH1, DCUN1D4, DDHD1, DDOST, DDR1, DDR2, DDX24, DDX31, DDX39A, DDX39B, DDX49, DDX59, DDX60, DENND2D, DENND4B, DENND5A, DENND6A, DEPTOR, DGKQ, DGUOK, DHRS7B, DHX58, DIAPH3, DIP2C, DKK3, DLC1, DLG1, DLGAP5, DMPK, DMTN, DMXL2, DNA2, DNAAF3, DNAH9, DNAJB4, DNASE2, DNM1, DNMT1, DNPEP, DOCK1, DOCK10, DOCK2, DOK3, DOT1L, DPH2, DPH3, DPP3, DPT, DPY30, DPYSL2, DPYSL5, DTNA, DTX3L, DUS3L, DUSP1, DUSP22, DUSP6, DYNC1H1, DYNC1LI2, DYNLL2, DYNLT3, DYSF, DZIP1L, E2F1, E2F2, E2F6, E2F7, EBF1, EBP, ECE1, ECM1, ECT2, EDEM2, EDN1, EDNRB, EEF2, EEIG2, EFHD2, EFR3A, EFTUD2, EGLN1, EGR1, EHBP1L1, EHD2, EHD4, EID1, EIF2AK2, EIF2B4, EIF3B, EIF3H, EIF4A1, EIF4EBP2, EIF4G1, EIF6, ELF2, ELN, ELOVL1, EMC1, EMILIN1, EML1, EMP1, EMP3, ENAH, ENC1, ENTPD1, ENTPD6, ENTPD7, EPAS1, EPB41L4B, EPCAM, EPHA2, EPN2, EPN3, EPS8, EPSTI1, ERBB2, EREG, ERG, ERLEC1, ERLIN2, ERMP1, ESPL1, ESRRA, ETAA1, ETS1, ETV1, EVI5, EXD2, EXOSC10, EZR, F10, F11R, F2R, F3, F7, FAABTP, FADS1, FADS3, FAF2, FAM124A, FAM13A, FAM149A, FAM163B, FAM168B, FAM32A, FAM43A, FANCA, FAS, FAT1, FAT3, FBN1, FBXL19, FBXO30, FBXO32, FCER1G, FDX1, FEM1B, FEN1, FERMT3, FES, FGF1, FGF10, FGFBP1, FGL2, FHL3, FHOD1, FIGNL1, FITM2, FKBP10, FKBP5, FLNA, FLNB, FLRT3, FMO1, FMO2, FN1, FNBP4, FOS, FOSL1, FOXF2, FOXN3, FOXP1, FOXP3, FOXRED2, FST, FSTL1, FURIN, FXYD1, FXYD6, FYB1, FYCO1, FZD6, FZR1, G0S2, GAA, GABARAPL1, GADD45G, GALE, GALK1, GALNS, GALNT16, GALNT18, GALNT3, GALNT6, GALNT7, GANAB, GART, GATAD1, GATM, GBA1, GBP5, GCH1, GCN1, GDPD2, GFPT1, GID4, GIPC3, GJA4, GLG1, GLO1, GLP1R, GLTP, GMFB, GMPR2, GNAI1, GNAO1, GNAS, GNB1, GNB2, GNG11, GNG2, GNPTAB, GNS, GOLM2, GPM6B, GPNMB, GPR108, GPR35, GPRC5A, GPRC5B, GPX7, GRINA, GRIPAP1, GRK5, GRN, GSK3B, GSTA3, GTF2A1, GTF2F1, GTF2F2, GTF2H4, GTF2I, GTF3C6, GTPBP10, GUCY1A1, GYG1, GZMA, H1-1, H1-3, H1-5, H2AZ1, H2BC3, H2BC6, H2BC8, H2BC9, H3C11, H3C15, H4C1, H4C12, HAGH, HAGHL, HAP1, HAS1, HASPIN, HAVCR2, HBEGF, HCFC1R1, HCK, HCLS1, HECTD1, HEG1, HELQ, HELZ2, HERC6, HEY1, HIF3A, HIP1R, HIPK1, HIPK2, HIVEP1, HK1, HK2, HK3, HLF, HM13, HMBOX1, HMCN1, HMGB2, HMGCLL1, HMGXB3, HMOX1, HNRNPA2B1, HNRNPH2, HNRNPM, HOGA1, HOXB5, HPGD, HPSE, HR, HROB, HSBP1, HSD17B12, HSP90B1, HSPA13, HSPA2, HSPA5, HSPG2, HSPH1, HTRA3, HVCN1, ICAM1, ICOS, ID2, IDS, IDUA, IER3, IFI30, IFI44, IFIH1, IFIT2, IFNAR1, IFNG, IFT20, IGF2, IGF2R, IGSF10, IGSF6, IGSF8, IKBKB, IKBKE, IKZF3, IL10RA, IL12RB1, IL17RA, IL18BP, IL18R1, IL18RAP, IL1R2, IL1RN, IL21R, IL2RA, IL2RB, IL33, IL4R, ILDR1, INAVA, INCENP, INF2, INPP5D, INSYN2B, INTS1, IQGAP1, IQGAP3, IRF1, IRF7, IRF9, IRS1, ISG15, ISOC1, ITGA2B, ITGA3, ITGA4, ITGA6, ITGAL, ITGAV, ITGAX, ITGB3, ITGB6, ITM2C, ITPR1, ITPR3, ITSN1, JAK3, JCAD, JUNB, JUP, KANK2, KATNB1, KCNA2, KCNA3, KCNJ2, KCNJ8, KCNK5, KCTD10, KCTD2, KCTD21, KDM2B, KDM4B, KDR, KEAP1, KHNYN, KIF15, KIF1C, KIF20A, KIF22, KIF23, KIF24, KIF26A, KIF26B, KIF2C, KIF5B, KIFAP3, KLF12, KLF15, KLF7, KLF9, KLHDC4, KLHL13, KLHL24, KLHL42, KLHL5, KLHL6, KNL1, KRT18, KRT19, KRT7, KRT8, L3MBTL3, LAMA5, LAMB1, LAMB3, LAMC2, LAMP1, LAPTM5, LARGE2, LARP1, LARS1, LARS2, LASP1, LAT2, LAX1, LBH, LCN2, LCP1, LCP2, LDB2, LDHA, LDLR, LENG8, LGALS3, LGALS3BP, LGMN, LHFPL6, LIG4, LIMCH1, LIPG, LIX1L, LMF2, LMNB1, LMO7, LNPK, LONP1, LOX, LOXL1, LPCAT2, LPCAT3, LPCAT4, LPXN, LRAT, LRG1, LRIG1, LRP1, LRP10, LRP8, LRPAP1, LRRC25, LRRC58, LRRC59, LRRC75A, LRRC8B, LRRC8C, LRRFIP1, LRSAM1, LSM14A, LSM4, LTBP2, LTF, LTO1, LUC7L2, LY6E, LY9, LYN, LYSMD4, LYVE1, MAB21L4, MACO1, MAD2L2, MAFB, MAK, MALT1, MAML2, MAMLD1, MAMSTR, MAN2B2, MAP1B, MAP1LC3A, MAP1S, MAP3K2, MAP3K20, MAP3K9, MAP4, MAP4K2, MAPK1, MAPK13, MAPK14, MAPK15, MAPK3, MAPRE1, MAPT, MARCHF1, MARCHF2, MARCHF8, MARCO, MARF1, MARVELD3, MAT1A, MAT2A, MCAM, MCC, MCM4, MDK, ME1, MED24, MED28, MEF2A, MEF2C, MEIS2, MELK, MEOX1, MEOX2, METTL4, MEX3D, MFGE8, MFN2, MGLL, MGP, MGST1, MIB1, MICAL1, MID1IP1, MID2, MIDN, MIEF2, MIER1, MIF4GD, MIGA1, MIIP, MILR1, MIMS2, MINDY2, MIOS, MIS18BP1, MISP, MITD1, MKI67, MLEC, MLKL, MME, MMP14, MMP2, MN1, MOB1A, MOGS, MOV10, MRC1, MRPL12, MRPL2, MRPL3, MRPL54, MRPS26, MRTO4, MS4A7, MSI2, MSL2, MSR1, MSRB3, MT-ND2, MTFMT, MTMR6, MTRES1, MTSS2, MTURN, MTUS1, MUC4, MUC5B, MVP, MXI1, MYBBP1A, MYBL2, MYC, MYCT1, MYH10, MYH9, MYL12B, MYLK, MYO1F, MYO1G, MYO5B, MYO6, MYO9B, MYOCD, MYOF, NAAA, NABP1, NAGA, NAP1L1, NAPSA, NASP, NAT9, NAXE, NBEAL2, NBL1, NCALD, NCBP1, NCEH1, NCKAP5, NCSTN, NDC80, NDNF, NDRG1, NDRG2, NDRG3, NDUFA10, NDUFA11, NDUFS5, NEB, NEBL, NECTIN2, NECTIN3, NEDD4, NEK7, NEK9, NEMP1, NET1, NEXN, NF2, NFAT5, NFIA, NFIB, NFIX, NFKBIE, NHERF2, NHLRC2, NIBAN1, NID1, NID2, NIPAL1, NIPAL3, NKD2, NKG7, NKTR, NLRC5, NLRX1, NMRAL1, NMT1, NOA1, NOC4L, NOCT, NOD1, NOD2, NOP2, NOP56, NOS2, NOS3, NOSTRIN, NOTCH1, NOTCH2, NOX4, NPC2, NPNT, NPR1, NPR3, NPTN, NR1D1, NR1D2, NR2F2, NR3C1, NR3C2, NR4A1, NR4A2, NR4A3, NREP, NSD2, NSFL1C, NT5C, NT5M, NTN4, NTPCR, NUAK1, NUAK2, NUBP1, NUBP2, NUCB1, NUCLEOLIN, NUDT22, NUDT5, NXF1, NXN, OAF, OAS2, OAS3, OASL, OCIAD1, OCSTAMP, ODF2, ODF2L, OGFR, OGN, OGT, OLFML2B, OPHN1, OS9, OSMR, OSTF1, OSTM1, OTUB2, OTUD5, OXCT1, OXSR1, P2RX7, P2RY13, P2RY14, P3H1, P4HB, PAIP2B, PALLD, PALS1, PANK1, PAPSS2, PARD6G, PARL, PARP10, PARP12, PARP14, PARP3, PARP9, PARVA, PARVG, PBX1, PCDH7, PCDHGA10, PCDHGB5, PCDHGB7, PCLAF, PCLO, PCMTD1, PCMTD2, PCOLCE2, PCP4L1, PCSK5, PDCD1, PDE5A, PDE7A, PDE7B, PDE8B, PDGFC, PDGFRB, PDIA3, PDIA4, PDIA6, PDLIM3, PDLIM7, PDPN, PDZD2, PEAK1, PFAS, PFKFB4, PFN1, PGGHG, PGK1, PGLS, PGM2L1, PGM5, PGP, PGPEP1, PHACTR1, PHACTR2, PHB2, PHF13, PHF19, PHF2, PHLDA1, PHLPP1, PID1, PIDD1, PIEZO1, PIGO, PIGS, PIGT, PIK3AP1, PIK3CD, PIK3IP1, PIK3R4, PIK3R5, PIK3R6, PIM1, PINK1, PIP4K2B, PITHD1, PITPNC1, PITPNM1, PITPNM2, PKHD1, PKIA, PKM, PKN1, PKP3, PKP4, PLA1A, PLA2G4A, PLA2G7, PLAAT3, PLAC8, PLAGL1, PLAGL2, PLAT, PLAU, PLAUR, PLBD1, PLCD1, PLCE1, PLD3, PLD4, PLEC, PLEKHA3, PLEKHA6, PLEKHA7, PLEKHB1, PLEKHH2, PLEKHN1, PLEKHO2, PLGRKT, PLIN2, PLK3, PLOD2, PLOD3, PLPP1, PLPP3, PLPPR3, PLSCR4, PLVAP, PLXNA1, PLXNA2, PLXNB2, PML, PMM2, PNKD, PNO1, PNPLA6, PNPLA7, PNPLA8, PNPO, PNRC1, PODNL1, POGK, POLA2, POLD1, POLE, POLL, POLR2M, POR, PPARGC1B, PPFIA4, PPIB, PPIC, PPIL2, PPL, PPM1B, PPM1F, PPM1K, PPP1CB, PPP1R14A, PPP1R14C, PPP1R15B, PPP1R16B, PPP2CB, PPP6R1, PRC1, PRDM15, PRDM6, PRDX4, PRDX5, PREB, PRELP, PREX2, PRG4, PRICKLE1, PRICKLE2, PRKAR2B, PRKCE, PRKD3, PRKG1, PRMT1, PRNP, PROCR, PRODH, PROX1, PRPF38B, PRPF40A, PRPF40B, PRPS2, PRR3, PRR5, PRRC1, PRRX1, PRSS8, PRUNE2, PRXL2C, PSAP, PSAT1, PSD4, PSEN2, PSMA5, PSMA7, PSMB1, PSMB10, PSMB3, PSMB6, PSMB8, PSMB9, PSMD2, PSMD3, PSMD4, PSME1, PSMF1, PSTPIP1, PSTPIP2, PTAFR, PTAR1, PTCH1, PTCH2, PTDSS2, PTEN, PTGER2, PTGES, PTGFRN, PTGS1, PTK7, PTP4A2, PTP4A3, PTPN14, PTPN2, PTPN22, PTPN4, PTPN6, PTPRC, PTPRF, PTPRJ, PTPRK, PTTG1IP, PUM2, PURA, PURB, PUS1, PUS10, PVR, PYCARD, PYGM, QKI, QPCTL, QSER1, QSOX1, R3HDM2, RAB20, RAB22A, RAB25, RAB2A, RAB31, RAB3D, RAB6A, RAB6B, RAC1, RACGAP1, RAD18, RAD50, RAE1, RALBP1, RAP2A, RARRES2, RASGEF1A, RASGRF2, RASGRP3, RASL10B, RASSF1, RASSF3, RASSF9, RAVER2, RBBP8, RBBP9, RBFA, RBM22, RBM25, RBM3, RBM33, RBM34, RBM45, RBM4B, RBMS3, RBP1, RBPMS, RCAN2, RELCH, REPS2, RERE, RFFL, RFK, RFTN2, RGL1, RGMA, RGS16, RGS2, RHBDF2, RHOC, RHOF, RHOQ, RIGI, RILPL2, RIN1, RIPK3, RIPK4, RIPOR1, RIPPLY3, RMND5A, RND1, RNF11, RNF111, RNF121, RNF122, RNF141, RNF144A, RNF149, RNF150, RNF180, RNF19B, RNF213, ROBO4, ROCK2, ROR1, RORA, RPL13, RPL27, RPL30, RPL7, RPN1, RPS16, RPS29, RPS4X, RRAGD, RRAS2, RRBP1, RRM1, RRM2, RRM2B, RRP15, RSAD2, RTKN, RTKN2, RTN4, RTN4RL2, RTP4, RUBCNL, RUNX1T1, RUNX2, RUNX3, RUSC2, RXRA, S100A6, S1PR1, S1PR2, S1PR3, SACK1H, SAMD12, SAMD4A, SAMD9L, SAMHD1, SART1, SAT1, SAV1, SBDS, SBF1, SBNO2, SCAMP2, SCIMP, SCN7A, SCNN1A, SCNN1G, SCPEP1, SCRN1, SCRN3, SCUBE1, SDC1, SDC2, SDC3, SDC4, SDK2, SEC14L3, SEC23B, SEC61A1, SEC61A2, SEL1L, SELENOP, SELENOS, SELP, SELPLG, SEMA4A, SEMA4D, SEMA4F, SEMA6A, SEMA6B, SEMA7A, SENP6, SEPTIN11, SEPTIN3, SERPINE1, SERPING1, SESN2, SESN3, SETBP1, SETD7, SETDB2, SFI1, SFMBT1, SFN, SFR1, SFRP1, SFSWAP, SFTPB, SFTPC, SFTPD, SGK1, SGPL1, SGSM3, SH2D2A, SH3BGRL, SH3BGRL3, SH3BP2, SH3BP5, SH3D19, SH3GLB1, SH3PXD2A, SH3PXD2B, SH3RF1, SHE, SHFL, SHISA5, SIGLEC1, SIKE1, SIN3B, SIRT7, SKAP1, SKIC2, SLA, SLAIN2, SLAMF8, SLAMF9, SLC11A1, SLC11A2, SLC12A2, SLC12A4, SLC12A7, SLC12A9, SLC15A3, SLC16A1, SLC16A11, SLC16A3, SLC16A6, SLC16A9, SLC19A2, SLC20A1, SLC22A17, SLC23A2, SLC25A23, SLC25A32, SLC25A35, SLC25A40, SLC25A5, SLC25A51, SLC26A2, SLC26A9, SLC27A1, SLC29A3, SLC2A1, SLC2A6, SLC30A1, SLC30A4, SLC35B3, SLC35F6, SLC36A1, SLC37A2, SLC38A10, SLC38A12, SLC38A2, SLC38A5, SLC38A9, SLC39A1, SLC39A11, SLC39A14, SLC39A7, SLC3A2, SLC44A2, SLC48A1, SLC5A3, SLC60A1, SLC66A1, SLC66A2, SLC66A3, SLC6A6, SLC6A9, SLC75A1, SLC7A1, SLC7A2, SLC7A5, SLC7A6OS, SLC7A8, SLC8B1, SLC9A1, SLC9A8, SLCO3A1, SLX4, SMAD5, SMAD6, SMARCA2, SMARCA4, SMARCB1, SMCHD1, SMG5, SMIM1, SMIM14, SMOX, SMPDL3B, SMURF2, SMYD5, SNAPIN, SND1, SNN, SNRK, SNRNP70, SNX10, SNX17, SNX19, SNX3, SNX33, SOCS3, SOCS5, SOCS7, SOD1, SON, SORBS2, SORCS2, SORD, SOX18, SOX5, SOX7, SP100, SP110, SPACA6, SPAG5, SPARCL1, SPDL1, SPG7, SPHK1, SPIN1, SPINT1, SPINT2, SPNS1, SPON1, SPP1, SPTBN1, SPTLC1, SPTLC2, SPTSSA, SRI, SRPK1, SRPRA, SRR, SRRM2, SRRT, SRSF11, SRSF5, SSBP3, SSPN, SSR3, SSU72, ST14, ST3GAL1, ST8SIA2, STAB1, STARD10, STARD13, STARD3, STAT1, STING1, STK11IP, STK36, STMN2, STOM, STON2, STT3B, STX7, STXBP2, STXBP4, STXBP6, SUCO, SUDS3, SUGP2, SUN2, SURF4, SUSD6, SVEP1, SWI5, SYNGR2, SYNM, SYNPO2, SZT2, TACC3, TACSTD2, TAF10, TAF1D, TAF9B, TAL1, TANK, TAOK1, TAP1, TAP2, TAPBP, TAPBPL, TARM1, TARS1, TARS2, TBC1D1, TBC1D10C, TBC1D30, TBX2, TBX21, TBX3, TBXAS1, TCAF1, TCEA3, TCF21, TCF25, TCF4, TCIRG1, TCN1, TCP11L1, TET1, TFEB, TFRC, TGFA, TGFB3, TGFBI, TGM1, TGM2, THBS1, THEMIS2, THRA, THUMPD3, THY1, TIMM50, TIMP1, TIMP2, TINAGL1, TJP1, TLE5, TLN2, TLR1, TLR2, TLR4, TLR7, TLR8, TLR9, TMBIM6, TMC8, TMCC3, TMED10, TMED5, TMED9, TMEM100, TMEM106A, TMEM125, TMEM131L, TMEM132A, TMEM14C, TMEM165, TMEM168, TMEM175, TMEM176B, TMEM184B, TMEM201, TMEM205, TMEM209, TMEM214, TMEM219, TMEM252, TMEM268, TMEM37, TMEM38B, TMEM43, TMEM63A, TMEM63B, TMEM65, TMEM67, TMEM86A, TMEM87A, TMEM97, TMOD2, TMTC1, TNC, TNF, TNFAIP2, TNFRSF11A, TNFRSF14, TNFRSF1A, TNFRSF1B, TNFRSF21, TNFRSF4, TNFRSF9, TNFSF12, TNFSF9, TNIP3, TNS1, TNS2, TNS3, TOM1L1, TOM1L2, TOMM40, TOMM6, TOP2A, TOP3A, TOR1AIP2, TOR1B, TOR2A, TPP1, TPRG1L, TPT1, TPX2, TRA2A, TRABD2B, TRAF4, TRAFD1, TRAK2, TRAPPC5, TREM1, TREM2, TREX1, TRIM21, TRIM25, TRIM44, TRIP6, TRMT1, TRMT13, TRMT44, TROAP, TRPM2, TRPM6, TSC22D1, TSC22D3, TSHZ2, TSKU, TSNAX, TSPAN13, TSPAN2, TSPAN31, TSPAN4, TSPO, TSR1, TSSC4, TTC13, TTC17, TTC28, TTC39B, TTL, TTYH2, TUBA1C, TUBA4A, TUBA8, TUBB3, TUBB4A, TUBB4B, TUBB6, TULP4, TXNDC11, TXNDC5, TXNL4A, TYK2, U2AF2, UACA, UBA7, UBASH3A, UBC, UBD, UBE2H, UBE2L6, UBE2R2, UBP1, UBR4, UBXN2A, UBXN7, UCHL5, UCP2, UGGT1, UHMK1, UHRF1, ULK2, UNC13D, UNC45B, UNC93B1, UQCRC1, USHBP1, USP36, USP37, USP39, USP46, UTP11, UTP20, UXS1, VAC14, VAPB, VARS1, VASN, VAV1, VCAM1, VCAN, VEGFB, VEZF1, VGLL3, VIM, VMP1, VPS13B, VPS26C, VPS54, VSIG10, VSIG2, VSIR, VWF, WARS1, WASF3, WDR26, WDR37, WDR62, WFDC2, WFS1, WNT7A, WWP1, WWTR1, XAF1, XDH, XPO6, XRCC3, YAE1, YAP1, YBX1, YPEL2, YPEL3, YWHAQ, YY1, ZAP70, ZBED4, ZBP1, ZBTB20, ZBTB4, ZC3H12A, ZC3H12D, ZC3H7A, ZCCHC24, ZCCHC7, ZDHHC12, ZDHHC21, ZDHHC4, ZEB1, ZFC3H1, ZFHX3, ZHX1, ZHX2, ZHX3, ZMYND11, ZNF106, ZNF148, ZNF260, ZNFX1, ZNHIT2, ZNHIT6, ZNRF1, ZSCAN29, ZSWIM8, ZWILCH, ZZEF1, ZZZ3
